Paper: PMC8000436
Source: Rummagene, which extracts columns of genes from supplementary tables. Genes are given as human symbols even where the study used another organism, and not in the table's order.

Column: pnas.2012529118.sd01.xlsx-output_rt_10_sn_2_5_to_excel-Symbol
Genes (725): AARS1, ABCE1, ABCF1, ABCF3, ACLY, ACO1, ACSL3, ACTA1, ACTA2, ACTB, ACTN1, ACTN2, ACTN3, ACTN4, ADD3, AFTPH, AGBL1, AHNAK, AIFM1, ALB, ALDOA, AMBRA1, ANKRD26, ANLN, ANPEP, ANXA2, AP2A1, AP3B1, AP3B2, AP4M1, APOBEC3C, APOL2, APP, ARHGAP21, ARHGEF2, ASPH, ATAD3A, ATAD3B, ATF7, ATL3, ATP1A1, ATP1A2, ATP1A3, ATP2A2, ATP2B4, ATP2C1, ATP4A, ATP5F1A, ATP5F1C, ATP5MG, ATP6V0A1, ATP6V1A, ATP6V1E1, ATP6V1E2, BAZ1A, BCAP31, BCLAF1, BLTP3A, BPIFB3, BRD2, BRD3, BRD4, BRPF3, BUB3, CALR, CALU, CANX, CAP1, CAPG, CATSPERB, CCN6, CCNB3, CCT2, CCT3, CCT4, CCT5, CCT7, CCT8, CCZ1B, CD151, CD2, CD2BP2, CDC20, CDC42, CDIPT, CELSR3, CEP250, CHCHD3, CHD4, CHD6, CHMP4B, CHRNB2, CIAPIN1, CKAP4, CKAP5, CLASP1, CLCC1, CLIC1, CLINT1, CLIP2, CLTC, CNDP2, CNN2, CNOT12, CNOT9, CNTN4, CNTN5, COG5, COL11A1, COL12A1, COL1A1, COL6A3, COL7A1, COLGALT1, COPA, COPB2, COPG1, CORO1C, CPT1A, CSNK1A1, CSPG4, CSRP2, CTIF, CTNND1, CTPS1, CUL4A, CYP20A1, CYP51A1, DAPK2, DBN1, DCTN2, DDX1, DDX17, DDX20, DDX21, DDX3X, DDX3Y, DDX4, DDX5, DDX6, DHCR7, DHRS4, DHX15, DHX30, DHX9, DLGAP4, DNAJA2, DNAJC1, DNAJC10, DNAJC13, DNM3, DOCK1, DOCK7, DPM3, DSP, DST, DUSP12, DYNC1H1, EBNA1BP2, EDC3, EEF1A1, EEF1A2, EEF1B2, EEF1D, EEF2, EFTUD2, EIF2S1, EIF2S2, EIF2S3, EIF3A, EIF3B, EIF3CL, EIF3E, EIF3F, EIF3H, EIF3I, EIF3L, EIF4G1, ELOVL1, EMC1, EMC2, EMD, EPRS1, ERP44, ESYT2, EWSR1, EXOSC4, EZR, F2RL3, FAM204A, FARSB, FASN, FBN1, FBXL4, FHOD1, FKBP10, FKBP15, FLNA, FLNC, FLOT1, FN1, FN3K, FNDC3B, FRMD6, FSCN1, FSTL4, FUBP1, FXR1, FXR2, FYB1, FZD6, G3BP1, GANAB, GAPDH, GBF1, GCC2, GDI1, GDI2, GFAP, GHITM, GIT2, GLDN, GNAI1, GNAI2, GNB1, GNB2, GNB4, GNL1, GPATCH4, GPR180, GRSF1, GSN, GSPT1, GSTO1, GTF2E2, GTF2F1, GTPBP4, H4C16, HADHA, HDAC6, HDLBP, HGS, HK2, HLA-E, HMGA2, HMGB3, HNRNPA1, HNRNPA2B1, HNRNPA3, HNRNPC, HNRNPD, HNRNPK, HNRNPL, HNRNPM, HNRNPR, HNRNPU, HNRNPUL2, HOOK3, HS3ST3A1, HS3ST3B1, HSD17B4, HSDL1, HSP90AA1, HSP90AB1, HSP90B1, HSPA5, HSPA8, HSPA9, HSPB1, ICAM1, IDH2, IFI16, IFT43, IGF2BP1, IGF2BP2, IGF2BP3, IKBIP, ILF3, IMMT, INA, INPPL1, INTS7, IQGAP1, ITGB1, ITGB6, ITGBL1, ITPR2, ITPRID2, JMJD7, KANK2, KHDRBS1, KHSRP, KIF22, KIF4A, KIF5A, KIF5B, KIF5C, KIF7, KIRREL1, KLC1, KLC2, KLF16, KLRG2, KMT2A, KMT2C, KPNB1, KTN1, LAMTOR2, LARP1, LARP4B, LAS1L, LASP1, LDHA, LDHAL6A, LDHB, LDHC, LEMD2, LGALS1, LGMN, LHCGR, LIG4, LMF2, LMNA, LMNB1, LMNB2, LMO7, LOXL2, LRP1, LRPPRC, LRRFIP1, LSG1, LUC7L2, LZTS2, MACF1, MACO1, MADD, MAGED1, MAP1B, MAP4, MARCKS, MARK3, MATR3, MBD6, MCC, MCM3, MCMBP, ME1, MPC2, MPRIP, MSN, MTA1, MTCL1, MTDH, MTHFD1, MTREX, MVP, MYBBP1A, MYH10, MYH9, MYLK, MYO1C, MYOF, MYRF, NAA15, NABP1, NAP1L4, NAT10, NAV1, NCBP1, NCEH1, NCKAP1, NCKAP5, NCOA5, NDRG1, NDUFB11, NEB, NES, NEXN, NF1, NFIA, NFIB, NFIC, NFIX, NHS, NIBAN1, NNT, NOC2L, NOL6, NONO, NOP56, NOP58, NOS1, NOTCH2, NPM1, NSDHL, NSF, NUCB1, NUCB2, NUCLEOLIN, NUFIP2, NUMA1, OPA1, OR4K14, OSBP, OSBPL3, OSBPL8, P3H1, P4HB, PA2G4, PABPC4, PABPN1, PAPSS1, PARP1, PBXIP1, PC, PCBP2, PCDHGB4, PCDHGB6, PCDHGB7, PDCD11, PDIA3, PDIA4, PDIA6, PDS5A, PEF1, PELP1, PES1, PEX11B, PFN1, PGD, PHACTR2, PHIP, PHLDB1, PHLDB2, PICALM, PITPNB, PITPNM2, PKD2, PKM, PLEC, PLIN3, PML, PNN, POLR1A, POM121, POM121C, POMC, POR, PPAN, PPFIA1, PPIA, PPIAL4C, PPIAL4D, PPIAL4G, PPL, PPP1R12A, PPP2R1A, PPP6R1, PRDX1, PRKAA1, PRKAR2A, PRKDC, PRPF6, PRPS1, PRPS1L1, PSMB7, PSMD11, PSMD13, PSMD2, PSMD6, PTBP1, PTGES2, PTPRU, PTRH2, PTRHD1, PUF60, RAB11A, RAB11B, RAB21, RAB32, RAB5C, RAB6A, RAB6B, RAB7A, RABEP2, RAD21, RAI14, RALGAPA2, RAN, RANGAP1, RARS1, RASGEF1C, RBM14, RBM15, RBM4, RBM4B, RBM5, RBMX, RBMXL1, RBPJ, RCL1, RHOA, RIF1, RIN1, RPE, RPGRIP1L, RPL10, RPL10A, RPL10L, RPL11, RPL13, RPL18, RPL23A, RPL28, RPL3, RPL32, RPL37A, RPL4, RPL5, RPL6, RPL8, RPLP0, RPN1, RPRD2, RPS11, RPS12, RPS14, RPS18, RPS19, RPS20, RPS21, RPS27A, RPS3, RPS3A, RPS4X, RPS4Y1, RPS4Y2, RPS8, RPS9, RRAGA, RRAGB, RRAGC, RRAGD, RRBP1, RUVBL2, S100A13, S100A16, S100A6, SACM1L, SBDS, SCAMP3, SCFD1, SDHA, SEC23A, SEC24D, SEC31A, SEC61A1, SEC61A2, SEC61B, SEC62, SEC63, SEMA6B, SERBP1, SERPINE1, SERPINH1, SETD4, SF3A1, SF3B1, SFPQ, SH3PXD2A, SHMT2, SIPA1L3, SLAIN2, SLC12A3, SLC16A2, SLC25A1, SLC25A3, SLC25A4, SLC25A5, SLC25A6, SLC35B2, SLC67A1, SMARCA1, SMC1A, SMC1B, SMC2, SMC3, SND1, SNRNP200, SNX1, SOAT1, SOX15, SOX5, SPAG17, SPAG9, SPARCL1, SPART, SPATS1, SPATS2L, SPCS2, SPECC1L, SPEN, SPI1, SPIRE2, SPTAN1, SPTBN1, SPTLC1, SQSTM1, SRGAP1, SRGAP2, SRP14, SRP54, SRP68, SRPK1, SRPRA, SRPRB, SRRT, SRSF1, SRSF3, SRSF9, SS18L2, SSX7, STAB2, STAT6, STAU1, STK10, STOM, STRN4, STT3A, STX8, STXBP3, SUN1, SUPT16H, SYNCRIP, SYNM, SYTL3, TAC1, TAGLN, TAGLN2, TARS1, TBC1D5, TCERG1, TCP1, TEF, TEKT1, TEKT5, TET3, TFRC, TGM2, THBS1, THRAP3, TIA1, TJP2, TLN1, TMEM94, TMPO, TNS3, TOMM20, TOP1, TOP2A, TOR1AIP2, TP53BP1, TPD52L2, TPI1, TPM2, TPM3, TRA2B, TRDN, TRIOBP, TRIP11, TRIP12, TTN, TUBA1A, TUBA3D, TUBA4A, TUBB, TUBB2B, TUBB4B, TUBB6, TXNDC5, UBA52, UBC, UBR3, UBR4, UFM1, UGDH, UPF1, UPF2, USO1, USP45, USP5, USP54, UTP18, UTRN, VANGL1, VCL, VCP, VDAC3, VIM, VPS35, VPS37D, VWC2L, WASHC2C, WDR1, WDR91, WFS1, WNT9B, XPO7, XRCC5, XRCC6, YBX1, YBX3, YTHDF2, YWHAB, YWHAG, YWHAH, YWHAQ, YWHAZ, ZC3H12C, ZC3HAV1, ZFR, ZNF429, ZNF484, ZYX, ZZEF1
